Paper: PMC10618558
Gene lists read by software from the paper's tables and supplementary files (Rummagene). Names were converted to human gene symbols, whatever the organism studied; row order is not kept.

Column: Data_Sheet_1.CSV--Gene
Caption: in MR analyses (Figure 1B). Finally, 43 SNPs were qualified as IVs, showed in **Supplementary Table 1**  Click here for additional data file
Genes (26): ACTL8, ACVR1B, ASTN2, B3GLCT, CELF4, COP1, DAGLA, DCC, DENND1B, ELAVL4, ERBB4, GRM5, KCNG2, KLHDC8B, LOC105379561, MAD1L1, NCOA5, NRDC, PCLO, SGIP1, SORCS3, SPRY2, TBC1D22B, TMEM106B, ZCCHC7, ZSCAN12
